Paper: PMC10558994
Gene lists read by software from the paper's tables and supplementary files (Rummagene). Names were converted to human gene symbols, whatever the organism studied; row order is not kept.

Column: main.nxml--Configuration; main.nxml--Description
Caption: SMC, ANN, and ANFIS -XLPMS controller the results tabulated in Table 8, Table 9, **Table 10**  Power outputPower(W)TransientST1ST2ST3ST4ST5ST6
Genes (5): CD82 CRYBG1 DENND2B MMP11 SDCBP
